Gene lists read by software from the paper's tables and supplementary files (Rummagene). Names were converted to human gene symbols, whatever the organism studied; row order is not kept.

Genes (5): EDAR, COX5A, MLC1, ART4, TBXT
Column: elife-51781.nxml--Spatial_muscle_group; elife-51781.nxml--Muscle_position
Caption: selection criteria. We identified 118 bilateral PMNs (236 total) with connectivity to A1 MNs (**Table 3**)  Premotor neurons innervating type Ib MNs Left column, spatial muscle groups named as in Figure 1.Middle column, type Ib MNs innervating 1–3 muscles in each muscle group (synonym, parentheses); the immature neuromodulatory VUMs are not shown. Right column, premotor interneurons innervating the indicated MNs. Premotor connectivity uncertain, parenthesesDLDOVLVAVOTDL/DOVL/VO

Paper: PMC6994239
